Source: Rummagene, which extracts columns of genes from supplementary tables. Genes are given as human symbols even where the study used another organism, and not in the table's order.

Genes (74): A2M, AEBP1, ANGPTL2, ARF1, ASPN, BIRC5, C1QTNF3, C1R, CALD1, CDH11, CDH5, CKS2, CNP, COL10A1, COL15A1, COL1A2, COL3A1, COL5A2, COL6A1, COL6A3, COPZ2, CTSK, DCN, DLGAP5, DPYSL3, ECM2, ECT2, FAP, FBLN1, FBN1, FEZ1, FOXO1, FXYD2, GAS1, HOXA10, HTRA1, ITGBL1, LDB2, LOXL1, LRP1, LRRC17, LTBP2, MEIS2, MFAP2, MLLT11, MMP14, MMP2, MYD88, NDN, OLFML2B, PCOLCE, PDGFRB, PDGFRL, PITRM1, PLAU, PLK4, POSTN, RAB6B, RAI2, RARRES2, RGS5, SERPINF1, SFRP4, SPARC, TEK, TFG, TGFB3, THBS2, TMOD1, TNFRSF10C, TPI1, USP9X, VCAN, VEGFC
Column: pone.0014002.s002.xls-Ark1-Gene_symbol
Caption: The un-weighted test identified 182 differentially expressed gene-probes (DEGs) at a 5% FDR level (**Table S1**)  Genes associated with tumor epithelial and stromal expression. List of genes (Gene symbol and Celera Gene ID) with reported cell type association in literature, were compared to the fold change (and local FDR) from a SAM analysis between the 15 samples with the highest tumor cell percentage and the 15 samples with the highest stroma cell percentage. The Pearson correlations (and p-value) for each gene to the tumor and stroma cell percentage across all 198 samples are also included.(0.04 MB XLS)  Click here for additional data file

Genes (144): ABAT, ACADSB, ACBD4, ADIPOR2, AGFG1, ANKHD1-EIF4EBP3, ANKRA2, ANKRD28, ANKRD30B, ARNT2, ASB13, BTRC, BUB3, C2CD5, CAMLG, CAMP, CARD14, CASD1, CCNY, CDRT4, CELSR1, CENPA, CENPW, CEP55, CETN3, CFAP70, CHMP4A, CIRBP, CITED4, CMC2, COL13A1, CREBL2, CYP2B6, DHRS1, DNAJC12, DOC2A, DRC3, EAF2, ERBIN, ESR1, ETAA1, FAM110B, FBXW9, FLNB, FMO5, GKAP1, GLOD4, GLRB, GLS2, GMPR2, GPI, GSTO2, GSTZ1, HENMT1, HEXIM2, HLA-DOB, HMGCL, ICE2, IFT74, IGF1R, IL6ST, INAVA, IVD, JADE2, KATNB1, KIF12, KLHL42, LBR, LRP8, LRRC46, MAPT, MARF1, MED13L, METTL16, METTL3, MIEF2, MINDY1, MPHOSPH6, MSI2, MYB, MYL5, MZF1, NAA38, NAT1, NME5, NPEPPS, NUDT12, NUP93, PCSK6, PDIA5, PDK1, PGGHG, PIERCE1, PIGV, PLA2G12A, PLCG2, PREX1, PRMT2IP, QTRT1, RAB31, RAB34, RABEP1, RAD17, RBM39, RLN1, RRAGB, RRP36, RTN4R, SEPSECS, SGF29, SGK3, SIRT3, SLC16A6, SLC26A1, SLC27A2, SLC37A1, SLC45A1, SLITRK6, SNX24, SRR, STC2, STK17B, SUSD3, THEM6, TIGD6, TMEM101, TMEM80, TMSB10, TOX4, TRIM23, TTBK2, TUBGCP3, TXNRD1, UGCG, ULK2, UQCRH, USE1, VPS37B, WDR31, WDR6, WDR83, ZMYND10, ZNF20, ZNF627
Column: pone.0014002.s003.xls-Ark1-Gene_Symbol
Caption: our data, thus indicating that the pathological scoring of tissue components was robust (see **Table S2**)  UWA geneprobe list. List of DEGs from the unweighted analysis, 182 gene-probes differentially expressed in tumor samples from patients who experienced distant metastasis compared with those who did not.(0.04 MB XLS)  Click here for additional data file

Genes (70): ABAT, ACADSB, ACBD4, ANKRA2, ANKRD28, ARNT2, BTRC, CBFB, CDRT4, CENPW, CFAP70, CIRBP, CREBL2, DNAJC12, DOC2A, ESR1, FAM110B, FBXW9, FMO5, GLRB, GMPR2, GSTO2, ICE2, IFT74, IGF1R, IL6ST, IVD, KATNB1, KLHL42, LBR, LRP8, LRRC46, MAPRE2, MPHOSPH6, MSI2, MYB, MYL5, NAT1, NME5, NPEPPS, NUDT12, PIP4K2A, PLA2G12A, PRMT2IP, PRPF39, RAB31, RABEP1, RRAGB, RTN4R, SAXO6, SEPSECS, SIRT3, SLC27A2, SLC37A1, SLC7A8, SLITRK6, STC2, STK17B, SUSD3, TIGD6, TMSB10, TTBK2, TUBGCP3, TXNRD1, UGCG, ULK2, WDR31, ZMYND10, ZNF20, ZNF627
Column: pone.0014002.s005.xls-Ark1-Unnamed_0
Caption: set (0.05<p<0.5). The remaining 5 genes showed no difference between DM and NoDM (see **Table S4**)  Validated DEGs in LCM stroma and tumor epithelial expression data. List of 74 genes that were matched to the stroma and tumor epithelial expression validation set. Left columns in the split table show the original regulation of genes in DM vs. NoDM found in the stroma and tumor weighted analyses, respectively. The next column shows the regulation seen in the validation sets (only for those with a p-value<0.5). The significant differences in the validation sets are highlighted in red.(0.03 MB XLS)  Click here for additional data file

Genes (244): ABAT, ACADSB, ACBD4, ACSF2, ACTR3, ADIPOR2, ADM, AGFG1, ANKHD1, ANKRA2, ANKRD30A, ANKRD30B, ANKRD42, ANLN, ARNT2, ARSG, ASB13, ASB2, ATG14, ATP11B, ATPAF2, AUNIP, B9D1, BLOC1S5, BMERB1, BOD1, BRD8, BTRC, BUB3, C2CD5, CAMLG, CAMP, CARD14, CASD1, CBFB, CCDC170, CCNY, CELSR1, CENPA, CENPO, CEP55, CERS4, CETN3, CFAP119, CFAP70, CGRRF1, CHN1, CIAPIN1, CIMAP3, CIRBP, CITED4, CMC2, COIL, COL13A1, COTL1, CREBL2, CSNK2A2, CYB5D1, CYB5D2, CYCS, CYP2B6, DEGS2, DHRS1, DHX58, DNAAF19, DNAJC12, DOC2A, DORIP1, DRC3, DZANK1, EAF2, EGR3, EIF4E2, ERBB4, ERBIN, ESR1, ETAA1, EVL, FAM110B, FBXW9, FLNB, FMO5, FRAT1, FUCA1, FUT3, GFUS, GIN1, GKAP1, GLI3, GLOD4, GLRB, GLS2, GMPR2, GOLPH3L, GPI, GSTO2, GSTZ1, HENMT1, HEXIM2, HIPK2, HIVEP2, HMGA1, HMGCL, HMMR, HRH1, ICE2, IFT74, IGF1R, IL1R2, IL6ST, INAVA, INPP4B, IQCH, ITPR1, IVD, JADE2, KAT2A, KATNB1, KDM4B, KIF12, KIZ, KLHL42, KTN1, LBR, LRP8, LRRC46, MACIR, MAPRE2, MAPT, MARF1, MED13L, METTL16, METTL3, MIEF2, MINDY1, MPHOSPH6, MSI2, MYB, MZF1, NAA38, NAT1, NDFIP1, NME3, NME5, NMNAT3, NMRAL1, NPEPPS, NPY1R, NT5C3B, NUBP1, NUDT1, NUDT12, NUP93, OSBPL1A, PCSK6, PDIA5, PDK1, PGGHG, PIERCE1, PIGV, PIP4K2A, PLA2G12A, PLCG2, PLGRKT, PMAIP1, PORCN, PREX1, PRMT2IP, PRPF39, PYCARD, QNG1, R3HDM2, RAB31, RAB34, RABEP1, RAD17, RBBP8, RBM39, RBMS1, RLN1, RPAIN, RRAGB, RRP36, RSL1D1, RTN4R, SAT2, SAXO6, SCUBE2, SEPHS1, SEPSECS, SERPINA3, SGF29, SGK3, SHCBP1, SIAH2, SIRT3, SLC16A6, SLC26A1, SLC27A2, SLC35C1, SLC37A1, SLC45A1, SLC4A11, SLC7A8, SLITRK6, SMAD3, SNX24, SPDYA, SRR, STC2, STK17B, SUSD3, SYBU, TBC1D9, TCTN2, THEM6, TIGD6, TMEM101, TMEM40, TMEM80, TMSB10, TOX4, TRIM23, TTBK2, TTYH3, TUBGCP3, TXNRD1, UGCG, ULK2, USB1, USE1, USP6, VPS37B, WDR31, WDR83, ZMYND10, ZNF174, ZNF20, ZNF396, ZNF627, ZNF700, ZNF791, ZNF823, ZNF846
Column: pone.0014002.s004.xls-312DEGlist-Ensembl_Gene_ID
Caption: UWA list that were not present in any list from the weighted analyses (see **Table S3**)  DEGs under various assumptions of d. Lists of all DEGs found in the various weigthed analyses under different assumptions of the contribution of mRNA transcription from stroma.(0.10 MB XLS)  Click here for additional data file

Genes (242): ABAT, ABHD14A, ACADSB, ACBD4, ACTR3, ADIPOR2, ADM, AGFG1, ANKRA2, ANKRD28, ANKRD30A, ANKRD30B, ANKRD42, ANLN, ARNT2, ASB13, ASB2, ATG14, ATP11B, ATPAF2, AUNIP, B9D1, BLOC1S5, BMERB1, BNIP3L, BOD1, BRD8, BTRC, BUB3, C2CD5, CAMLG, CAMP, CARD14, CASD1, CBFB, CCDC170, CCNY, CDRT4, CELSR1, CENPA, CENPW, CEP55, CERS4, CETN3, CFAP70, CGRRF1, CHN1, CIAPIN1, CIMAP3, CIRBP, CITED4, CMC2, COIL, COL13A1, COTL1, CREBL2, CSNK2A2, CYCS, CYP2B6, DEGS2, DHRS1, DHX58, DNAJC12, DOC2A, DORIP1, DRC3, DZANK1, EAF2, EGR3, EIF4E2, ERBB4, ERBIN, ESR1, ETAA1, EVL, FAM110B, FBXW9, FLNB, FMO5, FRAT1, FUCA1, FUT3, GFUS, GKAP1, GLI3, GLOD4, GLRB, GLS2, GMPR2, GOLPH3L, GPI, GSTO2, GSTZ1, HENMT1, HEXIM2, HIPK2, HIVEP2, HLA-DOB, HMGA1, HMGCL, HMMR, HRH1, ICE2, IFT74, IGF1R, IL1R2, IL6ST, INAVA, INPP4B, IQCH, ITPR1, IVD, JADE2, KAT2A, KATNB1, KDM4B, KIF12, KIZ, KLHL42, LBR, LRP8, LRRC46, MAPRE2, MAPT, MARF1, MED13L, METTL16, METTL3, MIEF2, MINDY1, MPHOSPH6, MSI2, MST1, MTCH1, MYB, MYL5, MZF1, NAA38, NAT1, NBR1, NDFIP1, NME3, NME5, NMNAT3, NMRAL1, NPEPPS, NPY1R, NT5C3B, NUBP1, NUDT1, NUDT12, NUP93, OSBPL1A, PCSK6, PDIA5, PDK1, PGGHG, PGPEP1, PIERCE1, PIGV, PIP4K2A, PLA2G12A, PLCG2, PLGRKT, PMAIP1, PORCN, PPP1CB, PREX1, PRMT2IP, PRPF39, PYCARD, QNG1, QTRT1, RAB31, RAB34, RABEP1, RAD17, RBBP8, RBM39, RBMS1, RLN1, RRAGB, RRP36, RSL1D1, RTN4R, SAT2, SAXO6, SCUBE2, SEPHS1, SEPSECS, SERF1A, SERPINA3, SGK3, SHCBP1, SIAH2, SIRT3, SLC16A6, SLC26A1, SLC27A2, SLC35C1, SLC37A1, SLC45A1, SLC4A11, SLC7A8, SLITRK6, SMAD3, SNX24, SRR, STC2, STK17B, SUSD3, THEM6, TIGD6, TMEM101, TMEM40, TMEM80, TMPRSS2, TMSB10, TOX4, TRIM23, TTBK2, TTYH3, TUBGCP3, TXNRD1, UGCG, ULK2, UQCRH, USE1, USP6, VPS37B, WDR31, WDR6, WDR83, ZMYND10, ZNF174, ZNF182, ZNF20, ZNF396, ZNF627, ZNF700, ZNF709, ZNF823
Column: pone.0014002.s004.xls-312DEGlist-Gene_Symbol

Paper: PMC2988804
